Paper: PMC5137168 (part 2 of 3)
Gene lists read by software from the paper's tables and supplementary files (Rummagene). Names were converted to human gene symbols, whatever the organism studied; row order is not kept.

Column: srep38411-s6.xls-CD4_S40_VS_S90_DMR-ensemblGene
Caption: Supplementary Table S5
Genes (2001): ABCA10, ABCA2, ABCB8, ABCC2, ABCC4, ABCC5, ABCC9, ABCD3, ABHD12, ACO2, ACOT13, ACOT4, ACOT7, ACOXL, ACSF3, ACSM3, ACSS2, ACSS3, ACTR10, ACTR3B, ADAM11, ADAM12, ADAM22, ADAM29, ADAM32, ADAMTS12, ADAMTS3, ADAMTS9, ADAMTSL3, ADAMTSL5, ADAP1, ADARB1, ADARB2, ADAT1, ADCY2, ADCY3, ADCY5, ADCYAP1R1, ADD1, ADD2, ADGB, ADGRA3, ADGRD2, ADGRF5, ADGRL1, ADGRL2, ADGRL3, ADGRL4, ADGRV1, ADSS1, AFF1, AFF2, AFF3, AFG1L, AFG2A, AGL, AGMO, AGPAT2, AGPAT3, AGPS, AHNAK2, AHRR, AIFM1, AIM2, AK3, AKAP19, AKAP3, AKAP9, ALDH1A1, ALDH1L1, ALDH3A1, ALK, ALKBH8, ALPI, ALS2CL, AMN1, AMOTL1, AMPD3, AMPH, ANKRD12, ANKRD13D, ANKRD30A, ANKRD46, ANKS1A, ANKS1B, ANKS6, ANLN, ANO2, ANO3, ANO4, ANO6, ANO9, ANOS1, ANTXR1, AOAH, AOPEP, AP3B1, AP5M1, APBA2, APBB2, APOL2, APPL2, AR, ARAP1, ARB2A, ARF1, ARF4, ARFIP1, ARHGAP20, ARHGAP22, ARHGAP24, ARHGAP25, ARHGAP26, ARHGAP28, ARHGAP32, ARHGAP35, ARHGAP36, ARHGAP6, ARHGEF17, ARHGEF28, ARHGEF3, ARHGEF37, ARHGEF38, ARHGEF4, ARID1A, ARID5B, ARL8B, ARMC2, ARMCX2, ARSI, ASAP1, ASB9, ASIC2, ASPM, ASPSCR1, ASTL, ASTN1, ASTN2, ATAD3A, ATE1, ATF6, ATF7IP2, ATG16L2, ATG2A, ATG3, ATOH8, ATP10A, ATP11B, ATP12A, ATP1A2, ATP2B2, ATP2C1, ATP5F1C, ATP6V0E1, ATP6V1A, ATP8A2, ATP8B4, ATP9B, ATRN, ATRNL1, ATXN1L, AUTS2, AXDND1, AXIN1, B4GALNT1, B4GALT2, BAALC, BACH2, BAIAP2, BAIAP2L2, BANK1, BANP, BAZ1A, BCAT1, BCKDHB, BCL11B, BCL2L2-PABPN1, BEGAIN, BEND5, BEX4, BICD1, BID, BIN1, BLTP1, BLTP2, BMPR1B, BMX, BNC2, BNIP2, BOC, BRAF, BRAT1, BRD10, BRWD1, BSN, BTBD7, BTBD9, BTK, BTNL3, C11orf21, C13orf42, C16orf90, C16orf96, C18orf63, C19orf12, C1QC, C1orf116, C1orf21, C1orf87, C2CD5, C3orf38, C4BPB, C4orf36, C5orf47, C6orf58, C8orf34, C9, CA1, CA10, CAAP1, CAB39L, CABIN1, CACNA1B, CACNA1G, CACNA1S, CACNA2D1, CACNA2D2, CACNA2D3, CACNA2D4, CACNG7, CACTIN, CADM1, CADM2, CADPS2, CALM1, CAMK1D, CAMTA1, CAP2, CAPRIN1, CASP5, CASP9, CAST, CATSPERB, CAV3, CBFA2T3, CBLB, CBLN2, CBLN4, CCBE1, CCDC102B, CCDC138, CCDC144A, CCDC148, CCDC152, CCDC157, CCDC174, CCDC178, CCDC18, CCDC188, CCDC190, CCDC191, CCDC192, CCDC82, CCDC85C, CCNG1, CCNY, CCSER1, CD163L1, CD226, CD247, CD2AP, CD47, CD5L, CD6, CDC42BPA, CDC42SE2, CDCP1, CDH10, CDH12, CDH18, CDH19, CDH2, CDH20, CDH23, CDH4, CDH8, CDH9, CDK12, CDK14, CDK19, CDKL2, CDKL4, CEACAM4, CECR2, CELF2, CENPC, CEP112, CEP128, CEP152, CEP170, CEP85, CEP85L, CEP89, CEP97, CERKL, CERS6, CERT1, CFAP20, CFAP20DC, CFAP299, CFAP418, CFAP46, CFAP47, CFAP54, CFAP97, CFDP1, CHAT, CHD7, CHD9, CHID1, CHLSN, CHM, CHMP4B, CHMP5, CHODL, CHRDL1, CHST8, CIC, CIDEA, CISD1, CKAP4, CLDN11, CLDN12, CLDN20, CLEC16A, CLIC4, CLINT1, CLPB, CLPTM1L, CLSTN2, CLTCL1, CLVS1, CMAS, CMSS1, CNBD1, CNGB3, CNOT4, CNR1, CNTN3, CNTN4, CNTN5, CNTN6, CNTNAP2, CNTNAP4, CNTNAP5, COA1, COG5, COG6, COL13A1, COL15A1, COL16A1, COL18A1, COL21A1, COL22A1, COL23A1, COL25A1, COL4A5, COL6A6, COL8A1, COL9A3, COMMD10, COP1, CORO2A, COX10, COX7B, COX7C, CP, CPA6, CPAMD8, CPEB2, CPEB3, CPLANE2, CPNE8, CPS1, CPVL, CPXM2, CRACR2A, CRADD, CREB1, CREM, CRTAC1, CRTC1, CRYBB2, CS, CSMD1, CSMD2, CSMD3, CSNK1G2, CSPG4, CSRNP3, CT55, CTBP2, CTC1, CTDSPL, CTNNA1, CTNNA2, CTNNA3, CTRB2, CTU1, CUL4B, CWC22, CWC27, CWF19L2, CXCL6, CXCR5, CYB5R1, CYP26B1, CYREN, CYRIB, CYTH1, CYTH3, DAB1, DACH2, DACT2, DAGLA, DAPK1, DARS1, DCAF12L2, DCAF8L2, DCC, DCDC2, DCHS1, DCHS2, DCLK2, DCTN4, DCUN1D5, DDX1, DDX10, DDX31, DDX51, DDX60, DDX60L, DEF6, DEF8, DENND4B, DEPDC4, DGCR2, DGKB, DGUOK, DHRS12, DHX34, DHX40, DHX8, DIAPH2, DIAPH3, DIP2A, DIP2B, DIPK1A, DIPK1C, DIPK2A, DISC1, DISP3, DKK3, DLC1, DLEU7, DLG1, DLG2, DLG5, DLGAP1, DLST, DMD, DNAAF9, DNAH1, DNAH11, DNAH12, DNAH5, DNAH9, DNAJC13, DNER, DNLZ, DNM3, DNPEP, DOCK11, DOCK4, DOCK5, DOCK8, DOCK9, DOK7, DOP1A, DPH2, DPH5, DPP10, DPP6, DPP8, DPT, DPY19L1, DPY19L2, DPYSL3, DPYSL5, DSC3, DSCAM, DSTN, DTD1, DTHD1, DYNC1I1, DYNC2H1, DYNLT5, EBF1, EBF2, ECE2, ECHDC1, EDA, EDARADD, EDEM2, EDIL3, EDNRB, EDRF1, EEA1, EEF1D, EFCAB14, EFNA5, EFR3A, EHHADH, EIF2AK4, EIF4E1B, EIF4G3, EIF5B, ELAPOR1, ELAVL2, ELAVL4, ELF2, ELFN2, ELMO1, ELOVL6, ELSPBP1, EMC7, EMCN, EME2, EML5, EMX1, ENKUR, ENOX1, ENOX2, ENPEP, EPB41, EPB41L2, EPB41L3, EPB41L4A, EPB41L5, EPC1, EPHA5, EPHA6, EPHB2, EPM2A, EPN1, EPS15, EPS8, ERBB4, ERC1, ERC2, ERCC6L2, ERG, ERMARD, ERP27, ESR2, ESRRG, ESS2, ESX1, ETFA, EVC2, EXO5, EXOC6, EXOSC7, EXT1, EXTL1, EYA2, EYS, F8, FAF1, FAM110B, FAM133A, FAM135A, FAM13A, FAM13B, FAM13C, FAM162A, FAM194C, FAM20C, FAM219A, FAM227B, FAM3C, FAM9B, FANCB, FANCC, FANCL, FAR2, FARP1, FARS2, FAT3, FBLN1, FBLN2, FBN1, FBN2, FBXL17, FBXL2, FBXO10, FBXO2, FBXO22, FBXO28, FBXO31, FBXO40, FBXW4, FBXW7, FER, FER1L5, FGD2, FGD4, FGF12, FGF13, FGF14, FGF5, FGL1, FHIT, FHL2, FHOD3, FIGN, FIGNL1, FKBP5, FMN1, FMN2, FOXB1, FOXD4L5, FOXN2, FOXP2, FOXP4, FPGT-TNNI3K, FRAS1, FRMPD3, FRRS1, FRS2, FSCN1, FSHR, FSTL5, FTCDNL1, FTMT, FTO, FUNDC2, FUT5, FXYD2, FYB1, FYB2, GABRB1, GABRB3, GABRG1, GAK, GALK2, GALNT13, GALNT18, GALNT2, GALNT7, GALNTL6, GAREM1, GASK1B, GATD1, GBA3, GBE1, GCG, GDAP1, GDF6, GDI1, GFRA1, GFRAL, GFUS, GGT7, GIGYF2, GJA4, GJB7, GK, GK5, GLB1L2, GLB1L3, GLI2, GLI3, GLIS3, GLO1, GLRA3, GLYCTK, GNAI3, GNAO1, GNAQ, GNB1L, GNB2, GNG12, GNGT1, GOSR1, GOSR2, GP1BB, GPC3, GPC5, GPD2, GPHN, GPM6A, GPM6B, GPR137C, GPR146, GPR158, GPR35, GPRC5C, GRAMD2B, GRAMD4, GRB10, GRHL2, GRIA4, GRID1, GRID2, GRIK2, GRIK4, GRIP1, GRK5, GRM1, GRM7, GRM8, GSE1, GSG1L2, GSTA5, GSTM2, GTF2A1, GTPBP8, GUCD1, GUCY1A2, GUCY2F, GYG2, GYPB, HAPLN1, HBS1L, HCFC1, HCFC2, HCN1, HDAC2, HDAC9, HDX, HECTD2, HECW1, HERC6, HERPUD2, HEXD, HEXIM2, HGS, HHEX, HIBADH, HIP1R, HIPK1, HIVEP2, HKDC1, HMCN1, HMGA2, HMGCS1, HNF4G, HPCAL1, HPSE2, HS3ST1, HS3ST2, HS3ST5, HS6ST1, HS6ST2, HS6ST3, HSBP1L1, HSD17B3, HSD17B4, HSPA4, HSPA4L, HSPH1, HTR2C, HTR4, HTR5A, HUWE1, IFT57, IFT88, IGF1, IGF2BP3, IGFL4, IGSF11, IGSF3, IGSF9B, IL17RC, IL1RAP, IL1RAPL1, IL1RAPL2, IL1RN, ILDR2, ILF3, IMMP1L, IMMP2L, INPP4B, INPP5A, INSC, IPPK, IQCM, IQSEC3, IQUB, IREB2, IRF4, ITFG1, ITGA2, ITGB1, ITGB6, ITGBL1, ITM2C, ITPK1, ITPKB, ITPRID1, ITSN2, JAKMIP1, JAZF1, JRK, KAT2B, KAT6B, KATNB1, KCNA6, KCNB2, KCND1, KCND2, KCND3, KCNH1, KCNH2, KCNH3, KCNH7, KCNH8, KCNIP3, KCNIP4, KCNJ2, KCNK2, KCNK9, KCNMA1, KCNQ1, KCNQ3, KCNQ4, KCNS2, KCNS3, KCNT2, KCTD1, KCTD14, KCTD16, KDM4B, KEAP1, KHDRBS2, KIAA0232, KIAA0825, KIAA0930, KIAA1328, KIAA1671, KIF13A, KIF16B, KIF1A, KIF21B, KIF25, KIF5C, KIRREL3, KITLG, KLF12, KLF3, KLHL1, KLHL14, KLHL20, KLHL24, KLHL29, KLHL7, KLHL8, KLRF1, KNL1, KRABD3, KRABD5, KRT33A, KRT36, KRT4, KRT79, KRTAP13-1, KRTAP19-7, KRTAP9-4, KSR1, KTN1, KYNU, L1CAM, LAMA1, LAMA2, LAMA4, LAMB3, LAMC3, LAMP1, LARS2, LATS1, LCLAT1, LCN8, LDB2, LDB3, LDLRAD3, LEMD2, LEPR, LHFPL2, LHFPL6, LIN28B, LIN7A, LIN7C, LINC02798, LINGO2, LIPI, LLGL1, LMBR1, LMCD1, LMLN, LMNB2, LMNTD1, LMO3, LMX1B, LOC124900467, LONP1, LONRF1, LPA, LRAT, LRBA, LRCH1, LRFN2, LRP1B, LRP2, LRP6, LRPPRC, LRRC1, LRRC10, LRRC28, LRRC30, LRRC40, LRRC4C, LRRC55, LRRC7, LRRC74A, LRRC8B, LRRFIP1, LRRFIP2, LRRIQ1, LRRIQ3, LRRTM4, LSAMP, LSMEM2, LTB4R, LTBP1, LTO1, LUZP2, LYPD6B, LZTR1, MACF1, MACROD1, MACROD2, MAD1L1, MAD2L1, MAGEB5, MAGI1, MAGI2, MAGOH, MALRD1, MAML2, MAML3, MAN1A1, MAN1A2, MAN1C1, MAN2A1, MAN2B2, MANBA, MANEA, MAP2, MAP3K3, MAP7, MAPK10, MAPK4, MAPKAP1, MAPKAPK2, MAPKAPK3, MAPKBP1, MARCHF1, MARCHF8, MARCO, MARK1, MASP2, MATN1, MATN2, MBD6, MBNL2, MCC, MCF2L, MCHR2, MCTP1, MCTS1, MCU, MDFIC, MDGA1, MDN1, MECOM, MED13L, MED15, MED4, MEF2A, MEF2C, MEGF6, MEGF9, MEI4, MEIKIN, MEIS1, MEMO1, MET, METAP2, METRN, METRNL, METTL25, MFHAS1, MGAM, MGAM2, MGAT4A, MGAT5, MGLL, MGMT, MGST2, MIB1, MICU2, MICU3, MIDEAS, MIPOL1, MITF, MKNK2, MLIP, MLLT3, MMAA, MMAB, MMEL1, MMP16, MMP26, MMRN2, MOB2, MOB3A, MOB3B, MPDZ, MPPED2, MPRIP, MRAP, MRE11, MREG, MROH9, MRPS5, MS4A4E, MSANTD3, MSL3, MSN, MSR1, MSRA, MSRB3, MTBP, MTCL1, MTERF1, MTG1, MTHFD1, MTM1, MTMR3, MTMR8, MTMR9, MTREX, MTUS2, MUC19, MYBBP1A, MYCBP2, MYH10, MYH9, MYLK, MYO16, MYO3B, MYO7B, MYRIP, MYT1, N4BP1, NAA35, NAALADL2, NACAD, NACC1, NADK2, NAF1, NAGA, NALF1, NAT16, NAXD, NBAS, NCAM1, NCKAP5, NCOA1, NCOA2, NCOA3, NCOA6, NCOR2, NCS1, NDFIP2, NDN, NDST4, NDUFA10, NDUFAF2, NEBL, NECTIN3, NEDD4, NEGR1, NEK1, NEK11, NEK7, NELL2, NEMF, NETO1, NETO2, NEXMIF, NFATC1, NFIA, NFIB, NFIX, NFKB2, NHLRC3, NHS, NHSL1, NHSL2, NID2, NIPAL1, NIPBL, NISCH, NKAIN2, NKAIN3, NKD1, NKX2-3, NKX3-2, NLGN1, NLK, NMD3, NME8, NNT, NOCT, NOL4, NOS1, NPAS3, NPHP3, NPIPB4, NPL, NPSR1, NPY2R, NR6A1, NRG1, NRG2, NRG3, NRIP1, NRXN1, NRXN3, NSA2, NSD1, NSMCE1, NT5C2, NT5DC1, NTM, NTPCR, NTSR2, NUBPL, NUCB2, NUF2, NUP133, NUS1, NUTM2A, NWD2, OBSCN, OLFM3, OOSP2, OPCML, OPHN1, OPN4, OPRM1, OR2L13, OR4N2, OR8H1, OSBP2, OSBPL10, OSBPL3, OSBPL5, OSBPL9, OSTM1, OTULINL, OVOL1, OXCT1, OXR1, P3H2, PABIR3, PACRG, PACS2, PACSIN1, PADI2, PAFAH2, PAG1, PAGE3, PAIP2B, PALD1, PALLD, PALM2AKAP2, PALS1, PAN3, PAPLN, PAPOLA, PAPPA, PAPPA2, PAPSS2, PARD3, PARD3B, PARN, PARP11, PARPBP, PATJ, PATL1, PAX5, PAX7, PBX3, PCBP3, PCCA, PCDH10, PCDH11X, PCDH19, PCDH7, PCDH9, PCDHGA8, PCED1B, PCGF5, PCLO, PCNX3, PCSK2, PCSK5, PDCD10, PDCD6IP, PDE10A, PDE11A, PDE1A, PDE1C, PDE3A, PDE3B, PDE4B, PDE4D, PDE8B, PDGFD, PDLIM2, PDP1, PDXK, PDZD8, PDZRN4, PEAK1, PFKFB1, PFKM, PFKP, PFN2, PGCKA1, PGM2L1, PHAX, PHF14, PHF2, PHKB, PHLPP1, PHTF1, PHTF2, PIBF1, PID1, PIEZO1, PIEZO2, PIGA, PIK3C2B, PIK3C2G, PIK3C3, PIK3R1, PIK3R5, PIM2, PIR, PITX2, PJVK, PKN2, PKP2, PLAGL1, PLCB1, PLCB4, PLCE1, PLCG2, PLCH2, PLCL1, PLCL2, PLCXD3, PLD5, PLEKHD1, PLEKHG6, PLEKHH2, PLEKHM3, PLIN4, PLPP3, PLXDC2, PLXNA4, PLXNB2, PLXNC1, PMS1, PNISR, PNMA6F, PNRC1, PODXL, POLA1, POLE2, POLR2M, PON1, POR, POTEB, POTEC, POU2F1, POU6F2, PPARD, PPARGC1B, PPHLN1, PPM1E, PPM1K, PPM1L, PPME1, PPP1CB, PPP1R1C, PPP2R1A, PPP2R2D, PPP3CA, PPP4R4, PRDM1, PRDM11, PRDM16, PRELID2, PREP, PRIM2, PRIMA1, PRKAR1B, PRKAR2A, PRKCA, PRKCB, PRKCE, PRKCZ, PRKD1, PRKG1, PRKN, PRMT2, PRODH, PRORP, PROS1, PRPF4, PRPS1, PRR11, PRR15L, PRR4, PRRX2, PRSS23, PRSS51, PRTFDC1, PRUNE2, PSAPL1, PSD3, PSMA5, PSMG4, PTCHD1, PTCHD3, PTCHD4, PTGER1, PTGER3, PTH2R, PTK2, PTP4A3, PTPN13, PTPN2, PTPN21, PTPN23, PTPN4, PTPN5, PTPRA, PTPRD, PTPRK, PTPRM, PTPRN2, PTPRQ, PTPRR, PTPRT, PTPRZ1, PUM2, PUS7, PXDNL, PXYLP1, PYROXD2, QKI, QSOX2, QTMAN, RAB11A, RAB12, RAB21, RAB27B, RAB28, RAB37, RAB3GAP1, RAB8B, RAC3, RAD23B, RAD51B, RAF1, RAI1, RAI14, RALBP1, RALGAPA1, RALGAPA2, RALGPS1, RALYL, RAMP1, RANBP1, RANBP17, RANBP3, RANGAP1, RAP1A, RAP1GAP, RAPGEF2, RAPGEF6, RASAL2, RASEF, RASGEF1A, RBBP4, RBBP6, RBBP8NL, RBFOX1, RBM17, RBM19, RBM26, RBM38, RBM4, RBMS1, RBMS3, RCOR3, REC114, RECK, RECQL5, REDIC1, REEP1, REL, RELN, REPS2, RERE, RERG, RERGL, RETREG1, REV1, REV3L, RFC3, RFX3, RFX8, RGS12, RGS22, RGS6, RGS7, RICTOR, RIMKLB, RIMS2, RIN3, RLIM, RNF130, RNF144A, RNF145, RNF150, RNF169, RNF19B, RNF215, RNF32, ROBO1, ROBO2, ROCK1, RPA2, RPH3AL, RPL22, RPL34, RPS4X, RRAGD, RREB1, RSAD2, RSL24D1, RSPO2, RSPRY1, RSRC1, RSRP1, RTL3, RTL8B, RTN1, RTP5, RUNX1, RUNX1T1, RUNX2, RWDD3, RXFP1, RXRA, RYBP, RYR2, RYR3, S100B, S1PR1, SAMD4A, SAMD5, SAMTOR, SAXO6, SBF1, SBNO2, SBSPON, SCAI, SCAP, SCAPER, SCEL, SCFD2, SCHIP1, SCMH1, SCN10A, SCN2A, SCN3A, SCN4A, SCN8A, SCUBE1, SCYL1, SDK1, SEC14L3, SEC24B, SELENOO, SELENOP, SEMA3A, SEMA3C, SEMA3F, SEMA4C, SEMA4D, SEMA5B, SEMA6D, SEPTIN5, SEPTIN9, SERP1, SERPINF1, SERPINH1, SERTAD2, SESN3, SETD5, SETD6, SETX, SEZ6L, SF3B1, SF3B2, SFXN5, SGCD, SGCG, SGCZ, SGMS1, SGTA, SH2D3C, SH3BGRL2, SH3BP2, SH3D19, SH3GL1, SH3GL2, SH3PXD2A, SH3RF3, SH3TC1, SHANK2, SHC2, SHISA9, SHISAL1, SHISAL2B, SHLD1, SHOC1, SHQ1, SHROOM2, SIAH3, SIGMAR1, SIMC1, SKI, SKIC3, SLC10A1, SLC12A2, SLC12A7, SLC13A1, SLC13A2, SLC13A3, SLC16A3, SLC16A7, SLC17A1, SLC19A1, SLC1A7, SLC22A12, SLC22A14, SLC22A3, SLC22A9, SLC24A3, SLC25A21, SLC25A26, SLC25A33, SLC25A38, SLC26A7, SLC27A2, SLC29A3, SLC36A3, SLC37A1, SLC37A3, SLC39A11, SLC39A12, SLC39A14, SLC39A9, SLC41A3, SLC44A1, SLC4A10, SLC4A4, SLC4A8, SLC5A10, SLC60A2, SLC6A1, SLC6A18, SLC6A19, SLC6A3, SLC6A7, SLC7A5, SLC8A3, SLC9A7, SLC9A9, SLC9C1, SLCO1A2, SLCO1B1, SLCO1C1, SLCO4A1, SLCO4C1, SLFNL1, SLIT2, SLITRK2, SLK, SLX9, SMAD5, SMAD6, SMAP1, SMARCB1, SMCO2, SMG1, SMIM14, SMIM32, SMPD3, SMYD3, SNAP23, SNAP29, SNAP47, SNAP91, SNAPC3, SNAPC4, SND1, SNORC, SNTB1, SNTG1, SNX21, SNX3, SNX7, SNX8, SOAT1, SORBS2, SORCS1, SORCS3, SOS1, SPAG16, SPAG17, SPART, SPAST, SPATA16, SPATA33, SPATS2L, SPDL1, SPDYA, SPEF2, SPHKAP, SPIDR, SPINK13, SPINK5, SPINK6, SPMIP11, SPOCK1, SPOCK2, SPON2, SPRY2, SPSB1, SPSB4, SPTLC3, SRGAP1, SRGAP3, SRPK2, SRPRB, SSBP2, SSH2, SSPN, SSR3, SSR4, ST6GAL1, ST6GALNAC3, ST8SIA1, ST8SIA6, STAB2, STAC, STARD13, STAU2, STIMATE-MUSTN1, STK10, STK17A, STK33, STK39, STK4, STPG2, STRADA, STRADB, STRBP, STRN3, STX19, STXBP4, STXBP5, STXBP5L, STXBP6, STYXL2, SUCLG2, SUFU, SUGCT, SUGT1, SULT1E1, SUMF1, SUSD6, SV2B, SVIL, SWAP70, SYDE2, SYK, SYN3, SYNE1, SYNPO2, SYNPR, SYT1, SYT14, SYT3, SYT7, SYTL1, SYTL2, TAB1, TAB2, TAB3, TACR1, TAF1B, TAF1D, TAFA1, TAFA5, TAGLN3, TANC2, TANGO6, TAOK1, TAPT1, TARBP2, TASOR2, TBC1D19, TBC1D5, TBCD, TBKBP1, TBX10, TBX15, TBX18, TBXAS1, TCF20, TDO2, TDRD1, TDRD12, TECRL, TECTA, TEDC1, TEKT4, TENM1, TENM2, TENT4B, TEX10, TEX11, TEX29, TFB1M, TGFB2, TGFBI, TGM3, THADA, THBS1, THOC1, THSD7B, TIAM1, TIGIT, TIPARP, TLE4, TLN2, TLR9, TMC2, TMCC1, TMCO1, TMCO5A, TMEM101, TMEM117, TMEM123, TMEM132B, TMEM132D, TMEM150C, TMEM179, TMEM179B, TMEM207, TMEM237, TMEM260, TMEM65, TMEM89, TMEM94, TMIGD3, TMPRSS11D, TMPRSS13, TMPRSS15, TMTC2, TNFAIP3, TNFRSF21, TNIP3, TNK2, TNKS, TNNT1, TNR, TOM1L2, TOP1, TOP3B, TP53I13, TPCN2, TPD52L1, TPK1, TPRG1, TPSG1, TRAF2, TRAF3, TRAP1, TRAPPC3L, TRAPPC9, TRHDE, TRIM14, TRIM2, TRIM33, TRPC1, TRPC3, TRPC5, TRPC6, TRPC7, TRPM3, TRPM6, TRPM7, TRPS1, TSGA10, TSHR, TSHZ3, TSPAN12, TSPAN5, TSPAN9, TSPEAR, TSPOAP1, TSPYL5, TTBK1, TTC12, TTC27, TTK, TUBB4B, TUSC3, TXNDC11, TXNDC5, TXNRD3, TYW3, UBAP1L, UBAP2, UBE2E3, UBL3, UBLCP1, UBR2, UBR3, UBXN2B, UBXN4, UBXN7, UFM1, UGP2, UGT2B4, UHRF2, UMAD1, UNC119, UNC13C, UNC5A, UNC5B, UNC5C, UNC5D, UNC79, UNK, UPF2, UPF3B, UPK3B, UQCC3, UQCC5, URGCP, URM1, UROS, USH2A, USP24, USP31, USP32, USP34, USP36, USP47, USP53, USP54, USP6NL, UVRAG, UVSSA, UXS1, VASN, VAV2, VAV3, VCAN, VIPR2, VMA21, VMP1, VOPP1, VPS13B, VPS18, VPS28, VPS50, VPS54, VPS8, VRK2, VWA3B, VWA8, WAC, WAPL, WDFY2, WDR17, WDR35, WDR41, WDR7, WDR72, WDR90, WIF1, WNK2, WNK3, WNT4, WWC3, WWTR1, XAB2, XIRP2, XKR6, XNDC1N, XPOT, XRCC4, XXYLT1, XYLT1, ZACN, ZAP70, ZBTB16, ZBTB20, ZBTB24, ZBTB40, ZBTB7C, ZC3H13, ZC3H18, ZC3H3, ZC3H7B, ZC4H2, ZCCHC7, ZDHHC13, ZEB1, ZFAND3, ZFP30, ZFP36, ZFPM2, ZMAT4, ZMAT5, ZMIZ1, ZNF107, ZNF142, ZNF155, ZNF19, ZNF215, ZNF234, ZNF257, ZNF268, ZNF280C, ZNF365, ZNF385A, ZNF385D, ZNF407, ZNF423, ZNF48, ZNF485, ZNF521, ZNF536, ZNF540, ZNF592, ZNF646, ZNF665, ZNF675, ZNF704, ZNF705A, ZNF736, ZNF800, ZNF804A, ZNF835, ZPLD1, ZZZ3
